Paper: PMC7786334
Source: Rummagene, which extracts columns of genes from supplementary tables. Genes are given as human symbols even where the study used another organism, and not in the table's order.

Column: bsr-41-bsr20201920.nxml--Marker
Caption: (P<0.0001; Figure 7A–P). To verify this finding, we performed the same analysis in GEPIA (**Table 2**)  Analysis of the correlation between Fam20C and gene markers of monocytes, TAMs, M1 macrophages, and M2 macrophages in GEPIACD86CD115CD80CCL2IL10INOS (NOS2)IRF5COX2 (PTGS2)CD163VSIG4MS4A4A
Genes (50): CD2, STAT6, IRF4, CD8A, KIR2DL4, SPI1, CD86, IRF5, CCR10, MS4A4A, CD3D, CXCR3, CTLA4, AHR, STAT3, CD79A, LAG3, KIR3DL2, HLA-DQB1, NCAM1, CXCR5, ICOS, HLA-DPB1, HLA-DRA, KIR2DS4, VSIG4, FOXP3, CD163, STAT4, STAT1, HLA-DPA1, KIR2DL3, KIR3DL1, CCR8, GZMB, CCR7, MPO, CD19, CD1C, CD27, TGFBR2, CD4, KIR3DL3, CD80, CD8B, IL10, KIR2DL1, CCL2, CD3E, THBD

Column: bsr-41-bsr20201920.nxml--Gene_markers
Genes (9): VSIG4, CD80, IL10, IRF5, CCL2, CD163, CSF1R, MS4A4A, CD86
